Gene lists read by software from the paper's tables and supplementary files (Rummagene). Names were converted to human gene symbols, whatever the organism studied; row order is not kept.

Genes (1521): TNFRSF10D, ITPR3, ARFGEF1, KIRREL1, CENPL, NDFIP1, LCE1D, RB1, RANBP1, MALT1, PRNP, SLC15A1, VAMP3, SEC61A2, CDKN2A, SLCO4C1, P2RY1, RAC2, OR9A2, DNM1, APC, PLAC1, CBX5, PSMB7, LAMTOR5, ESR2, GPS1, HR, TAF4B, ADAM17, SMARCA4, USP9X, NTHL1, SNX33, MAN2C1, ATP8A2, PSPN, ERBB3, EEF1E1, SPEM1, FOXL2, CD27, CLDN3, TNPO1, DRD5, SLC9A7, MYOC, IVNS1ABP, PIK3R2, GRIA3, ATP5MF, DNAJB4, PDE5A, SCMH1, POLR3A, UCN, CCL28, GOLPH3L, FSCN1, HSD17B4, HRH2, RAG1, HNRNPK, HAND1, CD36, SPTBN4, CEP83, TNFAIP3, NDUFB8, TWSG1, CLK2, CDKN1A, USP51, LHX2, CHSY3, NDUFS6, RPA2, CRHBP, NUP205, ACE, LMOD2, RNASE3, ANAPC10, LBP, OR56B1, NAXE, NRL, TNFRSF10B, ANXA11, SLITRK2, MCF2L, CXCL2, SCN5A, FUT5, PLD2, NAV2, BCAP29, MT2A, DCX, IFNG, FZD5, PAWR, STX4, ERCC1, TSSK1B, CD6, SNRNP200, PSMB1, NUP62, COQ6, FUCA2, RPL31, ADAM18, HTR1A, NAA50, ADAR, DOCK3, PALS1, RET, AKR1C1, CCL5, SPTA1, CDK7, ARAP1, CTNNB1, LRP2, KRT20, HTR3A, STXBP2, PCBD2, MED18, ATP6V1B1, NUDT5, TMPRSS15, SLC25A16, SSNA1, HSD17B1, MFAP4, SIK1, IFNA5, DEAF1, H2AC14, EGR3, LRP1, TTPA, NCBP2, AWAT1, HERC2, LIN52, CLN8, CDIPT, FMR1, TSEN34, EFNA5, POLR3D, SLC17A4, SCARB1, ENTPD6, NKX2-1, TNFSF12, BMP10, FLOT1, WDR81, SLC7A6, NR5A2, ZFPM1, PRPSAP1, VAV1, H2BC21, BAK1, ITGA2, PMP2, AMIGO1, ADPRS, SYNGAP1, CISD2, FLRT3, OAT, MRPS16, VANGL2, RABGEF1, IFT74, DYNLT1, LIF, RAET1E, SLC1A3, GFAP, DNAH6, GPHN, CORO1A, SYVN1, DDX6, COX8A, GZF1, KBTBD7, LAMC3, UBE2N, ANXA5, PRKCA, APOD, SMARCD1, GOT1, HSPB1, ACTB, GPR37, PLA2G4A, SAE1, DCLK1, RHOD, CCSAP, DMRTB1, PSMA2, SH3GL2, ILDR2, NEURL1, NDUFB6, IGF1, MYL1, TTK, PPME1, NCOA6, ING2, AP1S2, PSMB2, DLST, BFAR, CHMP3, NEDD4L, NEK2, ATP2A2, TBC1D24, GPR161, BRAF, HOGA1, MIOX, CGA, ITGA5, ORC2, MYL6, CHFR, CFB, KCNQ1, CCR5, PSMC4, MTX3, ABCE1, POLR3C, BCL2L13, ELMO2, AXIN2, SLC5A7, SLC30A8, APOA1, ADNP, TLR6, ACAN, TNNI3K, TWIST1, HUWE1, POP5, MRPL11, EXOC2, ATP6V1B2, HAS2, NCOA1, CCL19, CRTAC1, MMP2, H4C16, MRPL43, SLC37A4, PLCL2, NXF2, ZCCHC18, NEUROG1, HHAT, CFLAR, USP14, SCGB1A1, TEX101, PTPRJ, VDAC2, ELL, BMPR1A, RAB31, COP1, VPS16, FOXA2, HCFC1, ALB, RNF121, PIP4K2A, ATP5MGL, SSH1, DLX2, SEMA4D, TP63, NONO, ZP3, AP2A1, IL18BP, ALDH1A2, NTRK3, MSS51, PSMC3, NDUFS2, NRP1, CLCN3, NAT9, STX6, HYAL3, SOCS3, CST3, IGFBP2, EREG, FOXP1, PFKFB2, PROS1, DES, NOS3, THSD4, SNX5, F7, INS, WASF2, CCL23, NRGN, TMF1, BRCA1, H3C4, DNAJC4, CSPG5, ANO6, CD47, NPM2, OR10J5, PAK3, STAT1, NMT1, HOXB5, POLR2A, CTDP1, APOOL, CR2, HAVCR1, ATP6AP1, CTNNBIP1, DDX11, STIL, GPHA2, HSPD1, SHANK1, CHD1, TNFSF10, TJAP1, VAV2, BBS12, MYO16, PRSS2, GRM3, EPHA3, SHC1, AQP1, LEFTY1, CYB5R3, TSPAN4, ACTN1, XRCC5, LTF, SYT11, GLS2, AADAC, KLRK1, RAD23B, CATSPER4, FYCO1, HFE, VAX2, GNAQ, EXTL1, GALNT10, PAXIP1, HMGB1, NEK6, INSR, CHID1, ACTG2, GLI3, MLH3, ATP6V0D1, KCND3, COL28A1, MAP3K20, ANKRD1, PHF12, ANK1, EPHA2, SLC35A2, PRKAG3, KCNE1, FAF2, FBXO5, H3C6, NR2C2, KCTD13, CORO1C, PSMD14, HBA2, RPS24, NASP, CYP4A11, DYNC1LI1, CCL21, JSRP1, SLC16A6, TSG101, OXT, CDKN1B, FZD2, RAP1GAP2, TIMM23, YES1, PYCR1, IFNA6, WNT9B, SLC15A5, DYRK3, AKR1C3, GNA13, PPP1R9A, CYP17A1, KCNAB2, OR6Q1, C2CD4D, GUCY2D, FAT4, CHD4, ARG2, SRSF2, PSMB4, HORMAD1, DLL1, SIAH3, NRAS, BABAM1, GPR37L1, GAS6, NT5C2, MTMR6, FIGNL1, FBH1, FOXC1, CDH2, AGPAT5, ADCY8, JUND, ACO1, PES1, C5AR2, OBSCN, GGTLC3, CDKN2C, NSUN2, TCF15, PPP1R3A, GPNMB, HBA1, PLA2G5, TRPC1, PKNOX1, TMED2, NLRP1, CALM1, P2RY4, HHEX, SNRNP35, H3C1, TANK, ATP6V0B, PDGFRA, YTHDC2, SLC7A2, ST14, MARS2, ECE1, NIFK, CSNK1E, PSMF1, BGN, SHC4, PSMB10, RIPK1, OR5I1, NR3C1, GNB1, NF2, IL12B, CDC37L1, TREM1, ZNF830, EIF3J, PCSK6, SEC22B, PPP3CA, PGRMC2, ABAT, IL1RAPL1, COL4A1, C3, H4C9, KIDINS220, CNIH2, ARRB1, PKIG, PI4K2A, CEP126, RAB23, SLC25A19, ZNF658, IFNA14, TMEM190, OR1M1, DLAT, BANK1, RPP25, SLC4A11, LHX9, CCBE1, MTHFD1, RAF1, TNFRSF13B, SMAD3, TARBP2, PSMA6, HAMP, TLR9, EP300, BCHE, BCL3, ALKBH5, TCIM, EIF3I, EGFR, WDR1, ACOT8, GRB7, SORT1, ITGB7, NKAP, RASD2, TRPV4, LGALS3, ERP29, MGMT, PDCD1LG2, SPTLC1, TCF7L2, SUN2, NR4A2, VIM, CLEC4C, UCN2, PIGO, CHEK2, EPHB1, SMARCC1, PRKAR2A, NFKBIA, PSMA1, CUL3, MARK3, AGO3, SNAI1, USP6, LDB2, PCCB, CCDC28B, ARFGEF2, ITGB1BP1, GATA3, GZMB, GMFB, CXCL12, NAPEPLD, CACNG8, GPD1, MDM4, CAV3, UCP2, USP45, TIAM1, ALDH3B2, POLR2D, ZNF138, PPP1R3D, CD74, IL33R, PEX26, CFTR, SNCA, TRPC3, SSX2IP, TNF, WNT3A, ADRA1A, ANXA1, TEX2, GSTP1, FRS2, RPS6KA5, LSM2, S100A12, MC4R, ATF4, CYP26A1, CGN, SIPA1L3, SLC4A8, FGF1, VAMP7, TPCN2, OR1D4, PTH, SMC3, GPR61, AGTR2, EPO, ODAD1, DUSP6, HLA-DRA, AQP2, NOL3, SERINC5, AAAS, BCL9, STRIP2, HOXD3, THBS4, ERI3, LPAR3, WNT8A, MED30, EME1, FGD1, NOD2, SELENOS, ETFB, RNF220, RBM15, CAD, HSPA5, COL16A1, GCH1, DNMT3A, MORC2, PYCARD, SNRPD3, ENO2, CD24, FABP4, SLC6A11, UFL1, FBXO43, BMP7, NNT, MAPK7, NGEF, MUC7, NUP93, AWAT2, PPARG, FRMPD4, MACROD2, GAL3ST3, MAPK1, NSMF, PRKAR1B, NELFA, PRKCD, GRID2, CCR2, HDAC11, VEGFA, THOC7, CEP290, TAF9, CLSTN1, MAP4K2, TESK1, PRLR, NR3C2, MLYCD, MAEA, DMTN, ROBO1, SLC34A1, PTPRN, LUZP1, QDPR, PLSCR1, KRT1, PDE4C, RGS2, PTK2, AKR1C4, VPS41, USH1G, NECAP2, CDK1, NSMCE1, GHRL, PDHA2, ATP2C1, CCN4, RPL15, INPP5K, MEF2C, CDK5R1, CEBPA, SRD5A2, RPS10, IL2, POLR3K, SLC8A1, RPL27, HMOX1, VTCN1, F11, CALM3, PRKCI, GHRH, UGT2B10, SSTR5, OSBPL11, TGFB1, MAP2K6, ROBO2, AKT1, ATAD2, CD40LG, ADCY7, KCNJ6, TAL1, CLASP2, CCDC78, PHLDA3, ERBB4, SEC11C, CTSS, ZMAT3, PLCB2, MLLT10, POLR3E, ARRB2, AGER, PPP1CC, CHI3L2, SDCBP, LAS1L, TNFRSF13C, MYLK2, OPRK1, DLG5, PRKCG, ENPP1, ARL4A, SPON2, PAX3, NCOA2, THPO, APP, MX1, ESPN, MORC3, TACR1, ADCYAP1, COMP, DHCR24, LRRTM1, CCND2, GRIN3B, POLR1C, PSMD8, SYNE4, HDAC2, RPL18A, SLC12A9, HLA-B, ELK4, HENMT1, EIF4E2, TDRD1, PJA2, HP, ATP5F1D, SMPD3, ASNS, GPC1, ITGAV, UPP1, AVPR2, TBX3, ERAP1, ITGA1, ARL2BP, IL36RN, SEMA6C, ACSL1, SLC26A9, CENPV, ATR, FN1, PI15, C4B, SNRPF, NUDT7, MSX1, UBE2K, HDAC3, ORM1, BCL2, CSF2RB, NEDD4, SLC25A20, ALDH4A1, TMEM165, PIEZO2, PRKN, ACTL6A, SPACA3, PROK2, KCNA10, KNTC1, ZDHHC5, NLRP6, AAMP, HPGDS, TRIM28, SH2B2, CEP63, STC1, EMC9, PPP2R3A, ITGA4, DNAJC10, ATP11B, CYP8B1, FOXO1, PTGS2, COQ2, AACS, XDH, KCNK13, PRDX2, LDHC, CXCL10, USP46, PPARGC1A, MYC, CMPK1, FOXC2, EEFSEC, TGFB2, OR4K2, NGF, LEP, WFDC1, OPRL1, SLC35B2, ANXA2, RPS6KB2, JUN, PIP4P1, RELN, TNFRSF9, CYFIP1, SKP1, MRPL36, TNFRSF19, CEBPB, KLF10, CBFA2T2, RPS6KB1, SUV39H1, PPP2R1A, KAT2A, HSP90AA1, BTN3A1, WNT3, VMA22, OGT, ATXN2L, CARMIL2, NSMAF, CAMK2D, CLSTN3, SHANK3, COLEC10, ADIPOR2, ATP1A1, JAG2, HNRNPL, FGFR1, PPM1A, GRIN1, SNAP25, CACNA2D1, ACTL7A, DHH, INPPL1, CAMSAP1, SORD, NLRP2, MESP1, RBPJ, SYT4, RORB, PF4, KCNAB1, CLIC2, PDPK1, FLNA, SUSD4, RPL23, CNGB1, CCNA2, ANAPC7, KRTAP4-2, LAMB1, HRAS, CHPT1, COL11A1, CNOT6L, CLTA, SCNN1B, PLG, BRD1, PSMB6, AEBP2, GCK, LSM5, NFKBIE, MAP3K2, OR7D4, PLCZ1, COL5A3, GRIN2A, CHMP6, NUP160, RPL7L1, PIK3AP1, SPINT3, G6PD, THBS1, GPRASP3, TP53, GATA4, ARFIP1, RAB8B, KNSTRN, TBP, SF3B6, HEPH, NLRP12, VPS26A, KLC2, CYTH1, NDUFV1, TNKS, TRIM5, OR5W2, SGK1, PSMB9, UROC1, UCHL1, PGR, RAB11B, HAAO, SYT16, CYP4X1, TIGAR, ANOS1, DZIP1, SORBS2, UBE4B, DNAJC19, POLE, TNFRSF4, CNOT11, SMARCD3, PIK3CD, CAPN3, PAF1, LCK, LMNTD2, MECP2, LAT2, H4C15, MAPK8IP1, WNT7A, APBA1, GTF2H4, SLC16A1, LGALS1, COL8A2, FOXP3, HNF1A, IL10, MRPL1, SPTBN2, PYDC1, TRMT9B, CSPG4, DSTYK, SQLE, FCN3, WWC3, RPS6, HLA-E, GPC4, ARFGEF3, MAPKAPK5, RTN4RL2, GPC5, MCOLN1, NKX3-1, PDCL3, FANCA, MARCKS, KRT16, NTN4, GSK3A, SBDS, ARR3, POLE2, MGST3, IGF2, GNAS, MKS1, NCKAP1L, BCL6, FAM76A, STK4, USP28, FAS, PKD2, RMDN1, DTNBP1, CASP5, NTSR2, CAPNS1, MRPS30, ABCC8, CREB3L1, RAB7B, PLEK, RAG2, KCNK2, PIP4K2B, CNR2, KLKB1, MCU, RAB13, CADPS, GLRX2, SYCE1, PELI3, PSMD10, POLR1A, NAAA, PLCG2, SPI1, CDC7, CD4, ARG1, GCLC, GGT5, ABL1, ITGA3, VAPA, ARHGDIB, CDH23, FLT1, MED11, KCNK9, OR1I1, CX3CL1, PLCB1, TSNARE1, RPLP0, DUSP7, PTEN, ASPG, FOXO3, SRGN, KIAA0319, NR2E1, PSMD1, GLIS2, KCNJ2, AK5, ELMOD1, RPS14, RAB3A, QTRT1, LNX2, IFNA2, CIB2, GLB1, SDC1, TRPV2, TRPM4, ABCB11, PTAFR, INSIG1, GUCY1A1, SOX10, SLC44A1, NDUFB1, BAD, PDC, ONECUT2, HERC5, MOGAT2, STK11, ATF6, ALG11, ADAMTS16, EXOC8, HEXB, FSHB, PRR5, USP13, TACC3, PRKCE, ZBTB7A, SCG2, ZEB2, SCN1A, CTSV, FZD1, LDB3, SEC13, HSPH1, LRP5, P2RX7, FOXH1, H4C3, CPNE5, ATF7IP, CSPP1, RPL34, MYOZ3, SUZ12, SHISA6, STYXL1, CRTC1, MAPK3, MRE11, APOBEC3A, POLR3H, PLA2G4B, CSRP1, SCD, LAMA5, QTMAN, CD2BP2, MACROH2A2, SASH1, RCC2, CROT, NEFL, XK, PNPLA8, FCER1A, RPRD2, THEM4, DHFR2, ZNF205, H2AB3, RPL38, ASPM, CDK5, GPR25, ALOX12, MYL2, NEFH, POLD3, MTMR2, SLC9A6, PDZK1, SRC, CDC42EP4, TNNT2, DNM2, EGFL8, KCNJ13, NUP43, SERPINB9, GNAL, ADD1, DDX39A, CRH, CCR7, CDC25A, GALC, CD86, ACVR2A, VCPIP1, PTPN1, NACA, EXOSC1, HDAC5, BSCL2, PARP9, KMT5B, HLTF, CLC, DERL1, SCPEP1, EZR, COL1A1, EFNA2, CCDC39, PIK3C3, RNASE9, CCM2, ACP5, ZNF580, NME8, NCBP1, COL10A1, SWAP70, CST6, COX18, BMP6, BMP4, ARSJ, CHST9, NLRX1, NCAM1, STUB1, UBE2G2, PRPF19, RAB17, BLOC1S5, LY96, SDHAF2, TIRAP, ANKRD2, HIF1A, AGO1, PINK1, RARG, CDKN2B, HRH1, NPC1, SYT10, TFAP4, CCKAR, NOTCH1, SCRT2, SMARCA2, CXCL1, EGR2, RPS7, AXL, SLC9B2, EOMES, NDUFA2, PLS1, SLC47A1, RS1, RPS15, CD300A, SLC6A8, SNRPB, FLT3, U2SURP, FXYD3, KCNK6, BMP5, CWH43, MED24, TREM2, CNTN2, TOMM22, TXN, XRN2, ICAM1, RPGRIP1, CRHR2, AATF, SSTR2, EML1, PPIB, SLC36A1, JUP, ONECUT1, ACAT1, NDUFAF2, TMOD2, PCMTD1, FECH, PVR, CLDN1, WNT1, ATP23, DAB2IP, CDC25B, CLDN11, HPGD, ADK, AKAP4, MYO10, SEC23A, H2AZ2, RPS8, DCUN1D4, ELF3, ARHGEF19, CHST6, OR6B2, FGF3, IFNA21, DDB2, GPC3, DIAPH1, FBXW7, GLIPR2, NHEJ1, MSTN, SEMA3D, CLDN6, PGAM2, EIF2AK3, PDGFC, SKIL, CACNA1A, PEMT, WT1, ALAD, CDK5RAP1, CDK2, POLR2E, CCL2, MEIS2, DDX1, POMC, PHKG1, CITED1, IMP3, IL18, ITK, ZWILCH, PIK3CB, TMEM161A, PICK1, SLC45A2, ESR1, ARHGEF12, CACNA1C, SULF2, AP1B1, PRKCZ, CENPF, POMGNT2, TFDP1, RHOA, ITGB3, BMX, AGT, SLC39A1, DOC2A, IQGAP3, TMUB1, LRRTM4, CELSR1, CYP26C1, SHANK2, IKBKB, SEC24C, RPL39, CYP3A7-CYP3A51P, PPP1R15A, GGT7, AP3D1, CACNA1B, PANK1, PSMD3, CBARP, SELP, DNASE1L2, NMBR, SARS2, ANO1, STXBP1, FGR, WDR43, DRD1, ERFE, MAP2K1, JPH4, SLC17A7, SDHC, PHACTR4, FOSL1, PNPT1, CEACAM5, CRKL, DYNLL1, EIF3K, CERS3, REEP2, CHERP, SLIT2, ACTL6B, VRK3, KIF7, SOAT2, METTL21A, TENM4, HOXA2, CASP9, GRB2, DAB1, KLHL17, BIRC3, RCOR1, SPRED1, MITD1, UTS2R, CAPG, PSME1, AMPD3, SLC6A3, CHMP4B, LIN7C, TWF1, HK1, CDSN, PIANP, DPYSL2, PACS1, DAXX, KRTAP3-1, ARID1A, RUVBL2, SLC10A2, MCUB, CD207, MDK, EPPIN, SOD1, KCNA5, SYNJ1, DUT, APOA4, CARD11, LAMA2, PHLDB2, FOS, NUP155, IL36R, TRIB3, ZNF256, PSMD5, RYR3, ATP2B1, VCX2, SLC26A1, KCNJ10, PLA2G2A, KIF14, GNG2, SIPA1L1, HNRNPA1, MED26, PCK1, PDP2, CREB1, CALM2, DNAH1, CLIC4, ANK3, FMN1, IFT172, SLC26A11, UMOD, REST, ITPR1, NIN, GRK3, ITPRID2, ZFAND2B, PKD2L1, FOLR1, SUFU, SGMS1, KLHL40, ERCC6, AREG, SERPINF2, GCDH, RAC1, PARN, WASL, PIGC, MAML2, ID1, CCL3, PDCD6, NFATC2, POLR2B, NCF1, SNF8, FBXO7, DLG1, RASA2, CCNB1, TRAPPC10
Column: pone.0200003.s006.txt--Unnamed_90

Genes (1508): AIFM2, NDUFC2-KCTD14, ANKRD54, CHM, LYST, OXT, RBM22, STX16, RPS27A, COX8A, HLA-DMB, UBE3C, CPNE5, CFAP20, SYT9, MAGEL2, C1QTNF3, PRKCD, FGF17, DRAXIN, RAB35, NOD2, MAN2A2, PLG, GLRA3, CABS1, MKS1, FOXP1, FCER1G, POLDIP3, EZR, CAMK4, EME2, PTGS1, SOX4, HK1, CCL21, IFIT5, ALDH1A3, LHX5, BCAR1, STS, CSNK1E, PIP4K2B, SCARB1, RAF1, PROM2, TOR3A, KCNK2, HARS2, PCYT1B, CCL5, VTN, FANCG, SMG9, MAPKAPK2, MMS19, PRDX5, SLC16A13, PNKP, FABP9, XRCC5, TBK1, GPAM, IL10RB, DRD3, EIF2AK1, DROSHA, SOX13, CNGA3, FUT1, BCL2L11, RACGAP1, CCL4L2, ZC3HAV1, KCNG1, IFFO2, SLC30A7, EGF, PIAS1, KLHL22, IFNAR1, TPRG1L, NEDD4, RDH10, SNX8, SYN3, SKI, RAC2, BMP10, SGCE, SKAP1, ASH2L, USO1, EMCN, MEF2C, PIP, HOPX, OTX1, ARID1A, ADA, IFI30, MASP2, MTCL1, MYH14, KCNN4, PSMC2, SNPH, LUZP1, CYFIP2, NCKAP1, NUDT2, HOOK3, BET1, TFRC, LRRC66, SYT2, CD40LG, DCN, APOD, GNL3L, DAZAP1, IGFBP1, MAPK10, HAUS3, SPRY1, EPHB1, SPG7, CTSH, SH2D3C, CHUK, JUP, NVL, GNG8, IP6K2, HTR1B, ACTB, RPL31, MIA2, CD93, SMG7, CNIH2, TGFBR1, QSOX1, SYK, PLA2G1B, KLHL3, H3C2, SULF2, PODXL, ATP5ME, FZD10, HSPA1A, CHRM1, ADAMTS1, DCTD, CHI3L2, ME2, SIRT1, AIM2, CADPS, CD48, APOC1, TRIM15, TAF6, ADAR, DRD4, HSF2BP, PSMA2, OPRK1, DRD1, MAD2L1, TGFB2, FOXP3, LRRC17, TGFBRAP1, PSMD2, CRTAM, C3AR1, RCHY1, ATP1B2, HSD17B1, SLC6A14, TTLL7, KCNC2, MYDGF, NFRKB, TARDBP, NUP107, IL27RA, TACR2, ALDOC, HLA-F, RBFOX3, WASF1, PIK3R6, FGF16, RAD51D, NLRC4, ATG4A, RASGRP1, GRIN1, BPNT1, ATP6V1B2, NDUFB5, FEN1, PKHD1, VANGL2, SIAE, TOP2B, CGB1, METAP1, SOSTDC1, TNNT2, ASPSCR1, CLCA1, TRIP13, TRPS1, IGF2R, CRISP1, TSC2, ZNHIT1, NDUFB8, HMGB1, APOC2, PRKAR2A, SLC39A5, RANBP2, SNAP25, CLEC4A, PDGFRB, RNF139, RBSN, DLX2, MAP2K7, AIF1, PTPRO, UBE2D3, POU5F1, RNF138, FAT2, DLL1, LIMD1, MRPS12, NFKBID, PCYT1A, NR2E3, PRKCSH, SOD1, SSX2IP, RPS6, DAPK3, APEX1, CYP3A43, TMEM8B, BCAS3, TLR3, UBA1, RNF4, ITGB1, RFT1, VAMP3, IL24, HCRT, FZD3, GFRA3, UNC13B, HHEX, JAG1, ADCY6, EEF2, SMARCA2, CACNB3, RRAGC, PTK2, TRNP1, SLC7A5, BLZF1, NTSR1, RC3H1, TPTE, FGF10, ABCB6, RHOT2, AKT1, ACSBG2, BRCA1, RHCG, SLC44A5, ASS1, CPS1, PI4KB, TYMS, MED13, ENTPD6, HDAC5, CHSY1, TP73, RAB7A, DCTN1, PKMYT1, PPY, MRRF, CATSPER3, PSMB3, KCND2, FRAT2, ESD, BAX, LYPD2, HSP90B1, ACKR3, CXCL13, GLUD1, HS2ST1, MAPK12, CBS, ATP6V1D, ACOX1, UBC, TRPM1, AZU1, HIF1A, ABL1, TUBB4A, TEX101, YKT6, CALM1, MGMT, SLC6A3, IL6ST, ATP11C, KAT2A, HDAC2, VSIR, APOH, VASN, NUP85, CXCL12, MEN1, PRMT3, NLN, COL3A1, PRRX1, RPH3A, HGSNAT, CWH43, ZFP36, VAV1, SLAMF7, NBAS, HSPA5, ABCA2, ERBB3, NLGN1, NPC1, PSMB9, MRPL15, TRIM27, PCGF2, CAD, GABRQ, BMP8A, CAPN10, GABRG2, GCLC, GABRB3, SFRP1, DGAT2, VCAM1, RELA, XIAP, PDSS1, STARD3, OPRD1, CEBPA, STK36, SHMT1, HMGCS1, SLC22A4, NCOA1, DACT1, SH2D1A, TJP2, PRKAR2B, FTCD, CTSF, NSUN2, NAA20, CYB5R4, MYO5A, RFX3, TSC1, GATC, KIF13B, HPRT1, CAMK2G, WNT3A, ALDH7A1, CCNK, RTF1, TPH2, WDR74, CUL4B, GLI1, RGS6, WDR4, NCK1, NUTF2, MAP1A, SKP2, PNPO, SLF2, AP1G1, CGNL1, ZIM2, KCNE4, CDK16, ITPR2, CSGALNACT2, PRKAR1A, TIMM17A, SDC2, SULT1A4, GPRC5D, PIAS4, GNB5, EMC8, LIG4, SNAI2, BMPR1B, TRPC1, U2AF2, DES, PTPN6, MRPL33, COL7A1, GRIN2B, PIK3R3, CAV1, PLEKHM1, ARX, C1QBP, TMBIM1, CD36, NISCH, SFMBT2, FOXN4, NCOR1, TLN1, TWIST1, MTMR7, RPS6KA5, ATP8A2, ATP1A1, TMSB4Y, USP20, DCDC2, TAOK3, PRAMEF20, MAPK8IP2, NMUR1, ATP7B, CAST, ERBB2, HEMK2, ATG5, GOSR2, NRG1, SEMA5A, ING2, PFKL, SCAMP5, CHCHD4, ATP6V1E2, H2BC3, PSMA5, PLEKHA1, VPS39, BRCA2, CTSL, TENM2, MEF2D, GRINA, PSMB6, SMARCD3, CXADR, CXCL14, CCL3L1, HOXA7, CHRNB4, CEP57L1, KDM5D, S100A10, ATXN2, PKP2, CXCL9, ASPH, MYADM, NPLOC4, RAB11FIP2, TBCD, SLC26A2, EFNB1, G3BP1, H2AC6, FZD2, LAMP5, EVC, SFTPD, TBR1, PAF1, SLC13A2, BMP7, EYA1, AKAP12, GCSAML, PPCS, NPRL2, CUX1, MINK1, SLC25A13, PTGER3, ZPR1, GATA4, DAG1, PITX2, TPRA1, MAPK3, H4C11, CDC37L1, NOS3, SIRT2, VRK3, MRPL4, NHERF1, SYDE2, RPL23, CCN2, MSGN1, RYK, KDM2B, SH3GL3, CCT4, TBX2, ANK1, CEP76, SLC1A3, NDUFA2, CACNA1E, P2RY10, PDE1A, DLX1, FGFR4, MEPCE, SPHK1, CNTN2, HNF4A, RC3H2, CALM3, USP34, ENO3, CREBBP, VKORC1, BIN1, HILPDA, SLC6A9, ADCY5, RBX1, B4GALT1, H3-4, BCL2L10, CPT2, BMPR1A, GDNF, HECTD4, AVP, HEY1, BIRC7, RB1, PLPP3, DDX21, RAB11A, DMC1, CPOX, RSPO2, GAS6, SLC34A2, CEBPE, ASNS, MAGI2, MUL1, PSMD7, F2R, TP53, CTNNA2, ITGB8, HTR2A, TATDN3, LYPLAL1, PLEKHG5, PIGY, TNFSF4, NSF, IL4, CCL16, CAPN3, PABPN1, H3-3B, UVRAG, IFNG, PICALM, SLC4A2, TRPC3, NEUROD1, CNOT9, SUOX, OR2A1, IGF1, LPO, H2AC7, JAML, CHST11, MLH3, PRELID1, ACADM, HOXA2, NETO2, LIPT2, PSMB4, H3C1, LAD1, TNFRSF11A, CACNA1G, KHK, MRPL18, ZC3H12A, PAQR7, SLC22A10, H4C6, AKR1C3, THY1, SNRPB2, CDC23, GP1BA, SLC38A4, ATP6V1E1, SLC38A3, OGG1, H2BC11, MTNR1B, COX6B2, ABCB10, PROC, AIFM1, GRIN2A, EN1, CWC22, HCK, PLAGL1, TRMO, ITGB3, GRHL1, FLAD1, CPLX2, UGT1A8, LMTK3, FBXO11, PLA2G4F, GFI1B, CCNE1, CRYAB, PIK3CD, GNAT1, KIR2DL5A, IQGAP2, GNA11, ERN1, NFIB, CHMP3, PRKCA, SCN11A, RPL26L1, MT1G, PAFAH1B1, IBTK, TPO, CCL11, RAC1, PATJ, TULP1, MIEF1, NBR1, PDE4B, LRRC26, CASP1, SIX3, FLNA, NRCAM, SLC24A5, ACP5, PRDX4, ANXA1, TMED10, CSAD, CHAD, YWHAZ, KCNJ10, STK11, AKR1C4, DOCK9, CD59, OTOF, HSPD1, DMAP1, CLDN5, SLC6A1, ABCC8, PPARGC1B, GGT7, POLD3, TAB2, MDFI, GALNT3, GALR1, PKM, GCDH, GATA2, PPP2R2B, MIPEP, C21orf91, POLR2F, KRTAP5-9, SLCO1C1, NHERF2, SRI, OR10H4, MRPS22, SYT17, RFC4, BEST1, SUN1, WNT1, BIRC6, TAX1BP1, RLBP1, AQR, SPP1, BTBD9, PLEK, PDGFD, CD302, ITGA2, NR2E1, WWOX, NOA1, GPR139, PSMA3, TTR, FBXO5, CTNNB1, SLC35B3, RNF175, SLBP, PZP, CCNB1, SKP1, RMI1, ATG7, CTDP1, CTNNA1, SMPD1, TSPAN15, CCR2, APOLD1, AKT1S1, AKR7A2, TNFRSF1A, TRAF6, ADCYAP1, PSMB1, PYCARD, AQP1, LDHC, PAN3, INSM1, IRAK1, GAPT, EGLN1, L3HYPDH, CXCL11, ARPC1A, PLIN2, PSMB5, PAX5, PDCD2, OR9I1, ATP6V0D1, BMERB1, CLPP, ANO6, CDK5RAP1, BAMBI, NPHS1, GINS2, CD83, INS, CHML, GCNT2, CNOT12, SELENOI, RAPGEF3, MYD88, PTPRR, KNL1, MMD, SLC26A11, GRM1, PTEN, PPP3CB, CPN1, RECK, FGFR1, PDPK1, ATP6V0E1, PLXNA2, ARHGAP35, MRPL17, MECOM, NDST2, APP, DAB2, RPL18, HOXB2, GABRB2, ROM1, NKX2-5, RPL35A, IDO1, SUCLA2, HRAS, USP10, KCNE3, PPM1B, KCNK4, BMP4, NDUFB2, ARG1, ADAD1, SLC9C1, MESP1, CLN3, SPN, UBE2B, SART1, GLMN, CCT2, PPIP5K2, SERPINE1, TAL1, BLVRA, SPC24, BPY2C, KCNQ1, RHOBTB2, SPNS2, POSTN, GSS, PAX2, IL1A, PLCG2, B4GALNT2, CRTAC1, DDX43, PPP3CA, AP2B1, GPHRA, AQP6, IFNLR1, CWC15, PARP8, SFRP2, OPTN, IFNW1, MTOR, TCIRG1, IL12A, MECP2, SAFB, LIPC, MYLK2, ABLIM2, KLC2, NUP160, NPHP4, AKAP5, HEXB, GABRD, FEZF2, CDK5R1, E2F7, CRH, KCNK17, ATRX, KEL, RPS25, RTP5, DAPK1, GNB1, IL17F, SERPINH1, MED14, SYNGR3, JAK2, COL4A5, MIP, NUP93, PRKN, PRDM16, MED1, FGD6, RD3, HMGCL, MBTPS1, MAP2K6, P2RY2, CD4, SLC27A1, TMEM37, ERAL1, ATP1B1, CAV3, APOBEC1, KCNA5, CD274, CADPS2, ALX1, SARNP, ELL, SNUPN, UCHL1, OXCT2, KCNJ13, AGBL2, GSN, CHMP4B, ACP3, NDUFB9, XDH, PFKFB3, DAGLA, NPPA, RHBDL1, SENP3, SMURF2, DRD2, CHRM2, CUL1, TAF4, SPTBN4, NME1, RNF141, HAND1, NAA50, DACH1, NR1H4, CNTF, VPS16, ELMOD1, KCNJ5, GINS1, TAB1, ACD, RER1, NOS1AP, ADCY1, PSME1, OSTN, APOBEC4, MIDN, SEMA6D, TEK, NRF1, THRA, NFKBIA, PSMA8, CNNM2, ARF1, EDNRA, VDR, HRH3, CP, DSCAML1, MEIS1, CDH1, TAS1R3, PLK1, HOXC10, PSMD10, SLC25A22, NDC1, MOS, CRLF3, RBIS, CHMP2B, SYTL4, KCNJ12, GTF2H1, STK3, WLS, MTMR8, ALDH4A1, BMPER, CD74, SNCA, LCP1, ELAPOR1, SP8, CNIH1, UCP3, NFATC2, BRAF, STXBP5L, TMEM79, MCM7, HAT1, IFNA4, IL23A, RGS7, CYP8B1, MC4R, ZNF268, SLC5A1, CERS2, ABT1, RNF126, SORT1, PSMD11, KANK1, CR1, IFT20, NTRK2, UBE2V1, PFDN2, RAD23A, BCR, FOXO4, PAEP, GART, LRFN1, TSG101, IL17B, UCN2, EBF3, RPS9, KCNS3, STAR, NCOA6, NRAS, CCND2, LCK, MAP2K2, HMGCR, TUBB2A, DLG1, P2RX7, IL20RB, PIK3CG, PHOX2B, HELB, URI1, TNRC18, DMRTC2, CALM2, HIRA, ERCC6, FASTKD4, JPH4, ANG, FGF21, MYC, HECW2, ACVR2B, NMBR, H3-3A, DSCAM, ITGAV, SLC35C1, AUP1, VCL, B3GALT1, PKD1L1, CDC42EP3, TAC1, KCNIP2, MOV10, GHRHR, CAP1, PROX1, RPL38, GGT1, PTCH1, FGF12, WNT7A, TRIB1, SLC25A40, PLEKHA7, BCLAF1, TRIB3, DECR2, DDX54, ALKBH5, ALK, CARTPT, ABCA1, FCER1A, DOCK1, UTS2, PPP6C, MYH9, ACIN1, H3C3, NDUFA7, NUP37, CRYBA1, ATP6V1A, OR1D2, MAPK14, TGFA, CCR7, TRIM63, AMIGO1, UBB, MYL3, RP1, KIF14, CHRM3, KCTD8, PLEKHG3, HSPA14, MAP3K5, HOMEZ, LRRK2, MYO7A, MBD1, NMI, ABI1, LILRB1, CIDEA, AGBL4, PTPRC, ABLIM3, CRHR2, TK2, BSG, PDK3, PANX1, HOXA11, SPRED1, BEST4, SHTN1, THBS1, XPO5, TRIM9, WNT8B, IL4I1, PRAG1, PSMC1, CALCOCO1, ALOXE3, RBBP6, PRKG1, CNOT7, ABHD5, OR8H3, DEFB103A, C5, PAQR5, RPA2, H4C15, AP1S1, KIF1B, EYA3, SEMA5B, KNG1, SHARPIN, SLC18A1, IFT27, ADIPOQ, PDPN, OSR2, SNRPA1, GPER1, E2F4, FPR1, GNRH1, NUP133, WNT8A, RMDN1, TMEM161A, COL14A1, TNF, STX1B, KCNJ11, ATXN2L, PHYKPL, RPS27, PHIP, ADRA2C, FGF23, AGTR1, RBPJ, SLC15A1, FZD4, NOG, DCLRE1A, SPTA1, BID, XCL2, MAPK7, VTA1, S1PR2, SALL1, DPY30, KLF4, PHB2, SLC25A33, SALL2, UTRN, OPN1MW, CHST1, MGLL, DEFA1, MAP2K1, AHCTF1, CNTN4, MME, ISG20L2, NCAM1, TIAM1, TMEM18, RHEB, ATP2A1, PLXNA3, FGF13, OR7G1, INIP, TRPC6, CLPX, LEP, SDC4, TRIP4, HOXA5, TRRAP, TUBA3E, GRM4, ADAM17, PPIL2, ARL6IP1, ST6GAL1, MVB12A, SIX2, SNAP29, HLA-G, SCN5A, ADGRA2, FER, NDUFAF2, H4C16, SLC6A13, COX7B, KRAS, SH3TC2, SLC17A3, MX1, HM13, IPO13, RASA1, CRLS1, PRKACA, SNAPIN, BCL2L13, LAMP3, SLC9A1, GDF2, FGF1, RPL39, YWHAB, SLC6A4, LGALS1, TP63, ATM, ANXA6, INCENP, CD86, C2CD5, MYOC, UBA52, SRC, ALPK1, PDK1, RPS23, GATA1, SLC11A1, PECAM1, RAD17, ATXN3, TREM2, ERCC4, CDC42EP4, LILRB2, MSL1, CDH13, FN1, CREB1, ARRB1, PIGL, MAPK1, DENND3, DNAJC3, BCOR, ACOX3, MRPL44, IL18, TNFAIP3, PPP1R12A, PRODH2, BAK1, MRPS18B, TTYH3, KIF20B, CLCA2, PSMD4, IFT56, DVL3, AVIL, GPD1, IGFBP2, BAZ1B, FOXA1, RPTOR, RASAL2, SREBF2, ATAT1, UGT2B4, INO80, ANXA2, CSF1, HSD17B4, STARD5, DDC, ATP5F1E, DLG3, OR8U1, BABAM2, NAGA, KCNJ18, DHX40, LPIN1, PCK1, ST13, ZMYND10, LGALS8, NPY, PRKAA1, PKIG, DOLK, AEN, ZSCAN12, PGAP2, OAZ1, CYP27B1, VAV3, ASPA, MEOX2, CLEC6A, RAG1, SLC24A1, ANKRD7, TCEA1, SEC63, ONECUT1, RAB11B, OR6T1, ABCB8, NPR1, H2AC21, PRDM5, WNT5A, EXOC8, KRT34, CCDC88B, IDH1, CDK11B, FLCN, RUBCN, CATSPERZ, SPOCK3, DICER1, PPP1R9B, NDUFAF5, DERL2, ENPP1, SYT5, RPS6KB1, PGAP3, SPRR1A, POU4F3, PCDHGA2, NFKBIB, DDX3X, PLA2G3, NDUFB4, NTRK3, COL8A2, SPRED2, RPS3, SNX2, IGFBP5, NBN, DDX17, RPGRIP1L, CLSTN2, CLDN19, KRT10, FAM89B, SLC6A11, CXCR4, CRADD, EZH2, MAP1B, TP53BP2, RPUSD1, GPR143, MPPE1, EGFR, RPL12, ZYX, VEZT, GOT1, SULF1, SRSF10, MSL2, SYNGAP1, RFWD3, EOGT, CDK2, CSN2, MCM6, SAP130, ADAM15, UBE2C, YES1, PDE2A, CDK1, F2RL2, AKAP9, CYBB, FURIN, CACNA1H, TADA2B, CDC6, PDE6H, CLCN4, PTTG2, SASH3, PRMT6, SLIT2, NEDD4L, PBX1, ATP4B, FXYD2, GTF2F1, CCR10, FZD7, DDX19A, FBXO2, SDC1, BMPR2, ING5, RAB27A, SCIN, DDX39A, CETN3, TUBGCP5, CST7, SMAD4, STAT5B, TRPC4, CDX2, SHH, GRIN2C, RPS15, PXK, EMP3, H2BC1, PRKCE, LOC102724197, TOP1, LEF1, MSH2, NEUROD2, PTBP2, STAT3, NFAT5, NUP35, PTK2B, NKX2-1
Column: pone.0200003.s006.txt--Unnamed_91

Paper: PMC6049916 (part 32 of 145)
